Gene lists read by software from the paper's tables and supplementary files (Rummagene). Names were converted to human gene symbols, whatever the organism studied; row order is not kept.

Genes (6): CD36, PPARG, PPARA, GCK, CPT1A, PPARGC1A
Column: 42003_2024_6215_MOESM3_ESM.xlsx-Figure_7c-Unnamed_0

Paper: PMC11101631
